Paper: PMC9884475
Source: Rummagene, which extracts columns of genes from supplementary tables. Genes are given as human symbols even where the study used another organism, and not in the table's order.

Column: peerj-11-14653-s003.xlsx-cnv_gene_freq-Unnamed_1
Caption: by CONTRA (Li et al., 2012). The results as shown in Fig. 5A and **Table S2**  Supplementary Table 2  Click here for additional data file
Genes (122): CREBBP, SRC, EGFR, FOXL2, HDAC1, CHEK2, FLT3, MTOR, NSD1, ASXL1, MLH1, PRKN, EXT1, MAP2K2, MAPK1, LRP1B, PPP2R1A, MCL1, NBN, EIF1AX, MAF, RARA, VEGFA, ARID1A, RB1, PIK3R2, STAT3, IL7R, ERBB3, FOXP1, GALNT12, AXIN2, ACVR1B, CIC, SMARCB1, BRAF, TSC2, MAX, IGF1R, IRF2, RPTOR, SDHAF2, MITF, FH, PTPN11, SDHA, MPL, RUNX1, JAK3, SPOP, EPHA2, NFKBIA, KDM5C, U2AF1, NF1, CDKN1A, MAP2K1, AKT2, ARID2, RAC1, RAD51C, BRD4, AXL, SUFU, PIK3CB, ATRX, KMT2A, SMARCA4, MDM2, JAK1, BRCA1, PRKAR1A, DAXX, ERCC1, RNF43, SDHC, CUL3, EPCAM, TCF7L2, CDK4, TOP2A, BCL2L1, MSH3, CBL, FANCD2, PDK1, MAP2K4, AURKA, FANCE, RBM10, PTCH1, MYC, TOP1, EPAS1, CBFB, CDK12, EP300, PALB2, PMS2, IRS2, TBX3, POLD1, EMSY, NF2, MED12, KMT2C, ERG, ERBB2, KDM5A, SETD2, RICTOR, FANCA, NFE2L2, ATR, CCNE1, DNMT3A, RAD51B, GNAS, FLT4, NPM1, ARID1B, NOTCH2

Column: peerj-11-14653-s003.xlsx-cnv_gene_freq-Unnamed_6
Caption: by CONTRA (Li et al., 2012). The results as shown in Fig. 5A and **Table S2**  Supplementary Table 2  Click here for additional data file
Genes (188): SERPINB4, PTPN11, BLM, ARID1A, IFNGR1, PDK1, SDHA, PDGFRA, XRCC2, BRCA1, PMS2, RET, KIT, FLT4, EXT2, RB1, TNFAIP3, GNAQ, AXIN2, BRCA2, SLX4, MSH2, CDK6, CYLD, ASXL1, POLE, MS4A1, IDH1, PTEN, ESR1, MED12, NFE2L2, JAK2, FAT2, AURKA, MDM2, MYCN, MRE11, EPHB6, ROS1, CTCF, ARID1B, FLT3, ATR, FH, CARD11, JAK1, BARD1, EPHA3, AXIN1, CASP8, RAD50, SMO, SMAD4, ERCC3, CDC73, RAF1, HGF, WRN, SMAD2, CHEK1, SYK, PIK3CG, TSHR, MAP3K1, RINT1, EP300, TMPRSS2, NTRK3, KDM5A, ARAF, BRAF, APC, TOP2A, ARID2, MST1R, CREBBP, NOTCH2, CD274, MAP2K1, MSH6, PMS1, RICTOR, SERPINB3, ABRAXAS1, BAP1, MSH3, CDK8, TGFBR2, EPCAM, NCOR1, PBRM1, FANCF, NOTCH3, CDK12, GRIN2A, AKT3, NTRK2, GNA11, MLH1, EZH2, CDH1, IL7R, PIK3R1, CBL, KDR, INPP4B, FBXW7, FLCN, KMT2C, GALNT12, ATM, AR, FANCG, SETD2, KDM6A, PIK3CB, CTNNA1, ERCC4, FANCA, GRM3, CHEK2, DOT1L, IGF1R, PTCH1, SMARCA4, KDM5C, MEF2B, JAK3, PTPRD, TET2, STK11, WT1, FANCC, EGFR, NOTCH1, FUBP1, FGFR1, MLH3, TP53, RBM10, POT1, ABL1, NSD1, ERBB4, PALB2, CTNNB1, ALK, LRP1B, PIK3R2, RAD51C, BTK, MTOR, FAS, BRIP1, MET, RAD51, EPHA5, FANCD2, KEAP1, NF1, PTCH2, DICER1, FLT1, BRD4, FAT1, SF3B1, PIK3CA, STAG2, ATRX, PDCD1LG2, MAP2K4, AMER1, TSC1, RAD51B, FGFR2, MUTYH, BMPR1A, CUL3, EMSY, FANCM, XPO1, KRAS, BCOR, FGFR4, IRS2, ERCC5, KMT2A
